Gene lists read by software from the paper's tables and supplementary files (Rummagene). Names were converted to human gene symbols, whatever the organism studied; row order is not kept.

Genes (156): IFNA4 CSRP2 SERPINB9 PPM1H PIK3R5 ZNF649 NOTCH2 CNKSR3 GABRA4 MMP7 TNFRSF21 EPB41L2 PPIC TGM2 ADGRA3 CXCL12 GOLM1 S100A4 HES5 LMO3 CRIM1 TMTC2 CLCF1 HECW2 CEP70 GLIS3 ASS1 CDC42BPA AKAP7 CADM1 TC2N ASPH SGK1 NRIP1 TLX2 ADGRG1 CHST6 NME8 GAS2 CPAMD8 GIMAP5 NTRK2 LRRK2 CCDC74B SELENOP DNAH14 NETO1 DDAH1 CLEC4C DACT1 EDN1 FGL2 SETBP1 ZNF439 FOXO1 FBN1 P3H2 TNFRSF19 KCNV1 PITPNC1 ANO10 SASH1 MEX3A CLEC2D ZNF93 CHL1 ADARB1 CYP2U1 PHGDH SGMS1 NLRP1 ARHGAP44 CXCR3 FYB1 SLC7A11 HCK PLD1 TNFSF10 TNFRSF1B ANK3 QPCT ZDHHC14 FHOD3 VANGL1 GPRC5D TBXT WWTR1 MBOAT2 SLAMF8 PLA1A RNF43 MYO6 HNF1B IL12RB2 ZNF462 IFNA6 KL MYBPC2 CYP2J2 CD1A ZNF682 MICAL3 KALRN CD55 ATF5 GPR171 ATP1B1 IMPA2 PRUNE2 ENTREP2 TIMD4 HOOK1 KCNK1 ADCY6 FCRL3 TGFB1I1 HOXB6 EHD3 IGF1 PAG1 NMT2 FXYD2 CD96 TMPRSS3 HPCAL1 AMOTL1 EFNA1 ALPK2 MNX1 LRRC32 IFNA5 ACSM3 NEURL3 PRSS21 PTGS1 DNAH17 CD9 FUT4 TNFRSF10C TBX15 ARHGAP24 TCEAL2 GHR AUTS2 RHOU HHEX NDRG1 EGLN3 GDF15 DRC10 FAM90A1 FBXL16 NCKAP5 ACTN1 AGRN MSRB3
Column: Table3.XLS-Sheet1-Supplementary_Table_3_EBER_targets_according_to_Gregorovic_et_Al_2011
Caption: al., 2011 was evaluated using Gene set enrichment analysis (GSEA) software (Mootha et al., 200**3**)  Click here for additional data file

Genes (234): REG1B CNOT12 POLD1 ABHD14B MKNK2 SGTA PAPOLG PLXNA3 DPH7 CCL4L1 DAP3 TMEM126A FNTB ZNF746 MACO1 POU4F1 ZNHIT1 WNT10A RRAGA TTYH3 ECH1 SETX ADIPOQ FZD3 MAD1L1 PIP4K2B ANKRD6 FLT3LG DNTTIP1 ITGA10 GATM TCF19 KATNB1 TYROBP CHORDC1 PTK2 DHDH PAK1 B3GALT6 PLEKHA3 VWCE MTIF2 LMO7 NEDD1 ZNF524 KLHL20 LZIC RNH1 GTF2B DNMBP HSDL1 COMTD1 IL1B DENND2A ANKRD11 ICAM3 ATP5PB RHOB CPD LAMC3 IQGAP1 SCPEP1 ELAC2 CCL2 PIK3C2B PUS7L SNRNP35 PARP15 PLPBP COL15A1 MX2 H3C8 PMAIP1 PCDHGB5 WDR73 ASMTL LRRC32 ROR2 API5 MAP3K14 MYO18A KMT2C MYBPH MICAL1 ALKBH8 SIGLEC1 MFAP1 LAPTM5 CCNDBP1 GNG2 IRGQ SSX1 RIPK1 PDF MYH3 S1PR2 FLVCR2 GPHRA SNX11 PHKG2 IKBKE ABCA3 COL6A3 HLA-C GNG10 CDKN1A BEND4 ZNF439 IGFL3 MCPH1 DYNC1I2 POLR1A ZFAND2B FLYWCH2 OXSR1 CDCA4 SH2B1 SLPI S100A9 TM4SF4 PAFAH1B1 INTS4 SMARCC1 RINL CCL3 ARRB1 RELB RPP25 CAPN13 TEAD2 SELL POU2F1 H1-0 KCNJ3 SLC19A3 CX3CL1 CD37 SLC45A3 LNPEP FBXL18 ACY3 MON1A SIAH2 ARFGAP1 ARID3A E2F4 WASHC5 NUP160 TENT4A TMEM203 DOP1A MED10 MYCBP H2BC9 MT1G ZKSCAN4 PGAP6 OCRL USPL1 S100A4 SDSL TIAM1 GNGT2 CERT1 RRP12 GPR18 MARK3 WASHC3 FADS2 ANKRD1 KIFC1 PHPT1 GIMAP5 CREB3L1 SNX12 ADORA2A APEH OSTF1 KCNA3 PRPSAP1 DNAJC11 CEACAM6 PDZD2 CYBA KIAA1958 SMARCD1 ZZEF1 GOLGA8A ALDH18A1 DNAJC5G ANAPC10 ANKRD20A1 HSPA1A PCED1A SYTL4 DHX33 TRIP6 MRPL41 BICD2 NID1 FOS AGAP4 PAPLN TSEN54 BEST4 TMTC3 POLR2I PGGHG SNRPD3 BUD13 SDCCAG8 NCK2 ZBTB3 PRKCA FGD1 FBXL20 TRAF3IP3 FAN1 PRPH COL5A1 GRK6 H2AC25 KBTBD11 PFKP NCAPD3 PLEKHF2 GHDC INPP4B CD1D TGFB3 TMEM158 MIXL1 MFAP5 CEP70
Column: Table4.XLS-Sheet1-Supplementary_Table_4_Genes_differentially_expressed_between_EBV-positive_and_EBV-negative_immunodeficiency-related_Burkitt_Lymphoma
Caption: ID-BL, and 183 genes to be suppressed in EBV-positive ID-BL (Figure 1C, Supplementary Table **4**)  Click here for additional data file

Genes (45): SAPCD1 MTERF3 RCC1 SHLD2 HNRNPK SETD4 DCLRE1B CDC7 BCL2L12 MKI67 ENY2 INTS12 GSTCD POLR2K NUDCD1 PELO MSH5 NFE2L3 POLR1A MND1 CTNNA1 AARS1 CYB5A ANKIB1 TSPYL4 SCOC CEP44 OSTC DGKB MYB DPM1 DARS1 ADAM9 NT5DC1 BHLHE22 SKIC8 FASTKD1 RPSA TMEM161B ANKRD10 PHACTR4 UBE2D3 SELENOK BTN2A2 SPRY2
Column: Table2.XLS-Sheet1-Supplementary_Table_2_EBNA-1_induced_targets_reported_by_Dresang_et_al_2009
Caption: Enrichment in expression of EBNA-1 upregulated target genes (Dresang et al., **2**)  Click here for additional data file

Paper: PMC4462103
